Gene lists read by software from the paper's tables and supplementary files (Rummagene). Names were converted to human gene symbols, whatever the organism studied; row order is not kept.

Genes (8): ALB, CTSV, CYP3A4, KRT19, LYVE1, NANOG, PECAM1, POU5F1
Column: ijbsv20p1160s1.pdf-0-Target

Paper: PMC10878143
